Source: Rummagene, which extracts columns of genes from supplementary tables. Genes are given as human symbols even where the study used another organism, and not in the table's order.

Genes (19): ACKR2 C2 C3 C4A C5 C6 C7 C9 CD80 CENPX DIO2 DIO3 ENPP3 MAB21L3 NDUFA2 PLEKHM1 SEMA4D TWF1 UBA7
Column: pr401108d_si_001.pdf-3-Sample
Caption: pr401108d_si_001.pdf

Paper: PMC3993953
